Paper: PMC8106159
Source: Rummagene, which extracts columns of genes from supplementary tables. Genes are given as human symbols even where the study used another organism, and not in the table's order.

Column: 12935_2021_Article_1952.nxml--Target_gene_Protein
Caption: Co-regulators play a key role in dictating the function of a target molecule (Table **2**)  RFX1 co-activators and co-repressorMIBP1AP4NF1ADD1p107CREBPP1cHDACmSin3A
Genes (18): CDX2, MCL1, CD44, ITGA6, MYC, IL5RA, FGF1, DCDC2, COL1A1, RFX1, CCL2, TLR4, IL17A, SLC1A1, CD70, PCNA, SPATA4, COL1A2

Column: 12935_2021_Article_1952.nxml--RFX1_interacting_protein
Caption: Co-regulators play a key role in dictating the function of a target molecule (Table **2**)  RFX1 co-activators and co-repressorMIBP1AP4NF1ADD1p107CREBPP1cHDACmSin3A
Genes (8): ADD1, NF1, REPIN1, CREB1, HDAC9, RBL1, PPP1CB, HIVEP2
